Gene lists read by software from the paper's tables and supplementary files (Rummagene). Names were converted to human gene symbols, whatever the organism studied; row order is not kept.

Genes (5): BAG6, C6orf47, CLIC1, GPANK1, PRB3
Column: Table1.XLSX-S2-Supplemental_Table_2_-_Accessions_were_divided_into_six_subgroup_based_on_structure_analysis

Paper: PMC11116733
